Paper: PMC9382867
Gene lists read by software from the paper's tables and supplementary files (Rummagene). Names were converted to human gene symbols, whatever the organism studied; row order is not kept.

Column: JBM4-6-e10659-s002.xlsx-Supl1_Dominant_model-Supplemental_Table_1_Variants_heterozygously_shared_by_2-a_and_2-b_irrespective_of_1-b
Caption: Selected variants were confirmed with Sanger sequencing, see Fig. **S1**  Table S1 Variants heterozygously shared by 2‐a and 2‐b, irrespective of 1‐b Table S2 Different variants in the same gene shared by 1‐b, 2‐a and 2‐b Table S3 Homozygous variants or compound heterozygous variants shared by 2‐a and 2‐b, irrespective of 1‐b Table S4 Multiallelic variants homozygously/heterozygously shared by 2‐a and 2‐b, irrespective of 1‐b  Click here for additional data file
Genes (126): ACSL4, ALK, ANKS3, APH1B, ARSJ, ATG14, ATP12A, ATP7A, BAZ2B, C20orf141, C8orf82, CAPN2, CAPZA2, CARD9, CCDC82, CCDC87, CCK, CD93, CEMIP2, CENPF, CFAP47, COL22A1, COL6A3, CRYBB3, CTCFL, CTTNBP2, CXCR5, DCC, DDRGK1, DICER1, DNHD1, EFEMP2, ELP4, EPHA10, EXOC3L4, FAN1, FASTKD5, FHDC1, FOXA1, FSCN3, FSIP2, GGT1, GHRL, GPSM2, GSX2, IGSF8, IL17C, IL2RG, ITIH6, JAG1, KBTBD12, KCNB2, KLF13, KRABD3, LAMA5, LAYN, LDHAL6A, LOX, LRCH4, MAGEC1, MFRP, MOCOS, MRO, MUTYH, MXD3, MYBPC2, MYO3B, NAALAD2, NDST3, NEO1, NLGN2, NUDT22, NWD2, OR10A2, OR10AG1, OR4C16, OR8B2, OSBPL1A, PARP2, PEAK1, PGPEP1L, PGR, PHYHD1, PLAU, PLD3, PLEKHG2, PLEKHG4B, PLIN5, RABGAP1L, RAPGEF5, RASA3, REX1BD, RNFT1, RSF1, RXRG, SAMD9L, SASH3, SEC14L4, SH2D3C, SLCO2A1, SORCS1, SPATA31G1, SPDL1, SYNPO2L, TANC1, TEP1, TLR7, TMEM174, TMEM25, TRAF4, TRO, TSC22D2, TTN, UBAP2, UTP20, VPS13C, VPS8, WDR11, XRN2, ZNF274, ZNF385B, ZNF474, ZNF512B, ZNF683, ZNF780B, ZNF860
